Paper: PMC9248879 (part 1 of 3)
Source: Rummagene, which extracts columns of genes from supplementary tables. Genes are given as human symbols even where the study used another organism, and not in the table's order.

Column: supp_gr.275831.121_Supplemental_Table_S9.xlsx-sh-TP5304-1_vs_sh-LacZ_in_ADR-genename
Caption: Supplemental Material
Genes (1265): BMP7, ARID3C, ALPG, PCSK9, HOXA6, ISM2, FAM241B, AKT3, TTC9, GATM, ROPN1L, PIM1, MAPK11, RGS2, PI16, CYP2C18, BHLHE41, SMIM32, EXPH5, E2F7, ZNF883, TACR2, ZNF785, IL15RA, TLCD1, UGT1A1, PALD1, SNTB1, ITGAD, NUGGC, DRC7, DUSP15, OLFM2, GREM1, HS3ST4, INKA1, MATN2, KDM4C, MBL2, UGT2B11, LDLRAD3, TUBA4A, CCDC71L, DEPP1, MATN3, CRTAC1, CFAP184, PRRX1, DSCAML1, ADAMTSL2, TMEM52, SCN1A, VPS54, LIPC, SCUBE2, MFGE8, PLEKHA2, DLX1, UNC5D, P2RY8, FAM110A, AGR2, SULT1B1, HOGA1, CLCN5, TMTC1, GRB7, NOS2, PSAPL1, PSD, SELENON, INSYN1, TCP11L2, C1QL1, SLC26A8, CCDC60, DRAXIN, KCNK10, DPYSL4, ITGA2B, HFE, WNT5B, CNGA3, RPS6KA3, CETP, LGALS8, KCNH4, USP13, SEPTIN4, IL6R, BTNL9, BMP8A, ASGR1, GLIS2, SRSF12, SCGB3A1, LTBP1, CFAP90, KCND2, C4BPA, VMO1, SETDB2, TMEM151B, CDYL2, SLIT2, CACNA2D2, OPRD1, ZNF684, PALM3, TMEM62, ZSCAN10, ANGPTL1, PCDHGA1, FREM1, XG, WIPI1, NTF4, FZD8, FGA, RARG, HMX3, APOM, EPOP, FNDC5, RAB6B, PLS1, PARP6, PPARG, KLHL4, UPK3A, MASP1, PPP2R2B, CPLX2, HCK, MAOA, CA2, PKLR, PDE10A, CAPN9, G6PD, ACP6, MT1X, DKK3, LSMEM2, OXCT1, SRGAP3, GUCA1B, HSD17B14, FRRS1, PLXDC1, PLEKHB1, CPVL, CKB, NGEF, ST3GAL6, LY96, GET1, CLDN6, ACSM2B, MYL5, KIRREL1, FYB2, ERP27, EPHB2, ZDHHC11B, ADRB2, MYADM, DPYSL5, OSCP1, B4GALNT2, TTC39A, MLLT11, SLCO2B1, TTR, MYCN, EFCC1, LGI1, MLNR, C11orf71, EPHX2, BNIP1, PLAUR, CCL15, SLCO3A1, LRIT3, PRIMA1, EML6, MCTP2, CDCA3, SRD5A1, SULT2B1, STARD13, SERPINB5, ARFGEF3, TESC, SLC4A11, COPG1, DMGDH, PLAAT3, MSRB3, TENT5B, NANOS1, PCNX2, FOXF2, RNASEL, TBL1X, HSD11B2, PRODH2, SLC16A6, GCNT2, VPS37D, NTNG2, HAPLN3, SLC24A4, HLA-DRB1, MMP14, CRABP2, PCLO, TSPAN32, CDH16, SIM1, A2M, PIK3R5, IL17D, NLGN2, ALDH1L1, CMA1, MUC3A, KIF6, TCN2, MUC20, LRRC73, ZG16B, NAP1L2, NRP2, CFAP96, TMPRSS3, RGS9, ASPDH, FHIT, PROCA1, EDDM13, SBK3, APOL1, ATP2B2, PROM1, PGBD5, ABHD15, CST5, PLXNA2, SLC11A2, AMOT, CCR10, TACC1, PCYOX1L, PAPPA, HOXA4, SVEP1, CCNE2, GAS7, COLGALT2, KCNA2, ANKS4B, HMGCS2, MYADML2, TSPAN7, KCNJ14, TMEM200B, ZNF582, LGALS3, HAP1, RGS3, MTSS1, NDRG4, MAF, ARSG, ADAMTS6, DPEP1, SORL1, WFDC3, HS3ST5, CDK3, PDE11A, CD164L2, CLYBL, C4BPB, SCN3B, PHKA2, SMOC1, TMEM201, CFI, PDGFRB, DOK6, TVP23C-CDRT4, TMEM205, IL1RN, SGK1, ZNF233, MXRA5, CD247, ACHE, TBX15, FGF13, XPNPEP2, SMIM10L2B, PLAC8, GNAL, CTSS, LAIR2, CRIP1, CNTNAP3B, GRM8, SPARC, CDKL2, C1orf105, FGG, MTMR11, CABYR, RND3, NLRC5, WHRN, GRAMD2B, C2, SLC6A17, UPK2, UNC5A, TRIM29, ELOVL3, SLC17A1, TTPA, COL6A6, HES6, C1GALT1C1, BTN3A3, KCNMB4, CLEC18C, BATF, INSM2, REM2, TJP2, SPN, GPRC5A, COL6A1, SCARA3, BEX4, MFAP3L, SP6, TLR6, COL4A1, RNASE4, PI3, PROM2, SLC10A7, ATP8B1, SIGIRR, IGF2, ZDHHC22, SESN3, DIRAS1, CHRM4, INSM1, SLC39A14, TPD52, CDC42EP3, BHMT, GBP3, GSTA2, TC2N, GBP2, MAFB, TINCR, NKAIN1, MAB21L3, LEFTY2, LAMB3, GH2, SKIDA1, SLC39A5, CST2, ITLN2, MTLN, GALNT13, CCDC74B, PLPPR3, ZNF257, DMPK, CORO2A, TRAPPC5, CNTN1, ALKAL1, FGL1, CCDC159, EPHB6, TMEM139, VEZT, SOX6, CHRNA5, IL21R, KCTD20, LIPH, IL17B, PYGO1, VSTM2L, TMT1B, SBK2, SPTBN5, ANKRD13B, SSUH2, ADAMTS7, CCM2L, ARTN, OR2F1, SLC6A2, HS3ST6, EFCAB12, RNF150, KLRK1, ASF1B, SLC5A9, NME1-NME2, RAD54L, CEMIP, FZD1, ZNF442, TPSG1, MUC13, TMEM38A, FAM241A, FAM167A, HCN4, PMAIP1, ANXA2, KIF12, FBN1, FAM3C, VNN1, CAV2, FAXC, ULBP1, MYO16, HMGN5, PITX3, KLHL14, VASN, KIF5A, CSPG5, ACSM5, TCIM, RTP4, PLCD1, FSTL3, FAM20A, CTSV, STXBP1, IGSF3, NUDT4B, AKAP3, SFRP5, WWTR1, DPYSL2, ATP9A, PRICKLE2, SERPINA10, HCAR2, CCN2, PDIA2, GABBR1, SNCG, MAGEB6, MMAA, GPC5, KRT39, SLC26A9, CDHR2, HMCN2, MT2A, FAM89A, PTPRN2, ELF5, KBTBD13, PLPPR1, PPARGC1A, CCR6, DENND4A, BCAT1, HVCN1, CHD5, LRRC66, ERFE, TMEM135, TUB, ENHO, TPD52L1, SORBS2, WNT9B, CRISPLD2, ARHGAP30, SPTLC3, DEFA4, RBM24, MAEL, LYSMD2, NTN3, GM2A, NTHL1, ASPNAT, SAMD9L, KCNE3, PGF, LRRC3, SFXN3, AHNAK2, GCNT3, NPW, HRH3, PAK3, OGFRL1, ARHGEF28, PLA2G2A, ASPRV1, C9orf152, EMP2, BACE1, APOF, APLN, PLA2G1B, SBK1, MMP28, ZNF418, LAMA1, WDR87, TMEM132B, GLIPR2, CES1, DNAAF3, TNS4, POU6F2, IL1R1, ZACN, ADGRD1, SCD5, LRRK2, MGST1, SLC38A6, TFF1, LAMB4, DNAJC12, SLC34A3, ZCRB1, CWH43, CABP1, FRY, RALGPS2, BTN3A1, ZNF568, PC, GPAT3, RPP40, C8B, CDH10, UCHL1, IGFL4, ANO4, TRIM15, IGF1, PCDHGB2, TOGARAM2, CCDC62, KLHL35, LIME1, SLC2A2, CHST8, PLCL2, KCNJ4, PLEK, C5AR2, RPP25, SULF2, CD109, H2AC11, APOA4, MYH2, C1orf116, HYPK, HAND1, CACNA1G, TRAF1, KLF12, CSTA, DYNC1I1, CASP1, CARD6, SLC2A1, EMILIN3, FZD9, IL20RB, JAML, CYP7B1, MNX1, FCER1G, ADAMTS17, HCAR1, CBARP, CSRP2, TFF3, SLC67A1, B4GALNT3, XKR6, LBH, ASTN1, NTN1, GPR143, EEIG2, MPC2, WNT3A, DGKG, ERVMER34-1, SERPING1, IGSF1, RAB36, ROS1, CFAP221, PSME1, NRARP, RGS7BP, ADAM8, HSPE1-MOB4, PHKB, ACOXL, DOC2B, PKNOX2, HDGFL3, WFDC2, ABCB1, S1PR3, TSPAN18, TM4SF5, KLHL29, GCKR, AP3B2, EML4, DLX4, CCL16, TMEM220, PPP1R2, FGF18, CYSRT1, DISP2, HSD17B4, GPD1, ENPP1, ETV7, RAB9B, MAP4K1, NENF, MAPK8IP2, MID1IP1, PLA2G12B, ACADL, TRIM63, PINLYP, FOXD1, MGST2, ANOS1, MTTP, PANX2, SLC5A11, SERPINE3, TTC27, IFT27, CD36, CATSPER1, ERV3-1, PGLYRP2, SYNM, MIXL1, NTNG1, NR5A2, JAG2, MDFIC, CDKL4, PET117, DCHS1, GPC4, PGA5, RNASE7, TMEM178A, OR2B6, IL33, EOMES, SRPX2, DNM1, IFITM3, GATA3, ACVR1C, TSEN15, TMEFF1, SLC17A3, ACSM2A, TRIM67, SFRP4, ART4, TECTA, THAP10, FSTL5, TAT, HAVCR1, BIN1, SERPIND1, SPP1, RAB42, GRIN3B, MPZL2, MEIS3, KCNA7, DNAH10, ALDH8A1, CLCA2, NLRP1, SEPTIN3, DCBLD2, ADAM23, LRATD2, DPP4, CYP26A1, TRIM55, TNFAIP3, LYPLAL1, MYO1A, C1QL4, MPPED1, TSPAN11, EPS8L3, FOXO4, KCNK12, ADAM11, PTGIS, INPP4B, AKAP17A, ATP4A, ELOVL6, LECT2, INHBC, PIGB, GPX3, ANP32E, GRIK5, S1PR2, NR1H4, ARHGEF9, ARHGAP22, GFPT2, SLC38A11, FGD4, TLR2, RTL5, APOBR, SMPDL3A, SCN11A, HSD17B11, FHIP1A, RNF224, KIF5C, MDFI, ASB4, CALML6, FOXD2, ADH4, GBP1, SERPINA12, IMPG1, MYBL1, PLCH2, KREMEN2, F7, AGFG2, LRTM2, PDE2A, GDA, DLL1, S100A16, CCDC152, VSNL1, TUSC3, LCN2, TMEM167B, FABP3, B3GNT3, PAX6, B3GNT4, FGB, ROBO4, CFAP46, HNMT, MGAT5B, THSD4, GPR153, CCL23, ALDH1A3, SH3RF1, NLRP5, CLMB, FHL2, DACH2, BICD1, KIZ, SV2B, ANKRD16, FAM78B, ATP8A2, SLC17A5, ZNF804A, MDGA1, ANKUB1, CCNE1, SLC12A8, TECTB, HEY1, DCLK2, MAD1L1, GPRC5D, ACE2, CRYBG1, HPCAL4, EVA1C, PACRG, ZNF287, MSI1, RBBP8NL, SCN1B, IGFBP2, BMP6, KLLN, NAALAD2, PPM1L, RFLNB, TLE2, EYA1, SLC6A4, POU2AF3, RHO, HECW1, WNT3, NR2E1, WFIKKN1, SLC9A3, EFR3B, TMC5, TNFRSF13C, ISM1, NARS2, GPER1, SLC35D2, NCMAP, AKR1D1, GALNT3, RTN4RL1, CD6, RRH, HSPB7, SKP2, DTX1, TMEM45B, LIPG, SPMIP1, BMP2, ZNF536, GALR2, FABP2, LGALS9, PANO1, GSTA1, ZBED8, MSLN, PAX7, SDK2, CD55, CYP4F2, ANGPTL8, TLL2, PFN2, KCNB1, SMLR1, PKIG, SH3RF2, ZC3H12D, SELENOP, NXPH4, RPL24, CYP46A1, GFAP, LPAR6, AZIN2, RASSF6, GDAP1L1, HABP2, TNFSF10, STAB1, CCDC30, CLIC5, PIP5K1B, CIBAR2, HHAT, ENPP7, POMC, NMB, ROBO2, SLC6A19, SMTNL2, TTLL7, SNED1, DACT2, MAML2, CDCA7L, SYT17, CREB5, GPR161, EGF, WNT9A, PID1, SYT7, BEGAIN, MAGEH1, ALKAL2, SYCP3, OVCH2, FIGN, IFT172, MTNAP1, PDE4D, RIMS4, XYLT1, MBNL1, ADRA1D, ASMTL, PIWIL2, CD33, MLKL, KCTD12, NPIPB6, PAIP2B, STAMBPL1, TMEM254, LOXL1, LYVE1, PLSCR4, PAPSS2, IFIT2, MUC16, PAX9, DIPK1C, PIK3R3, CNN1, CA3, SEMA3A, MOGAT1, CIB2, B3GAT1, GPR179, MRGPRX4, GAST, SPNS3, KPNA7, CRISPLD1, SPRED3, ZNF425, FIGNL2, CCDC92, EFHD1, RGS10, KIAA0319, ACSL6, TRIM31, EBF4, CASP4, TKFC, ARHGAP31, G6PC1, CDH8, SMIM45, FSTL1, KRTAP5-1, GPR137B, CAVIN4, TDRD10, ACTA1, PHF21B, LGALS2, SERPINA11, SCGB1D2, CYP3A43, SYTL4, PTGDR2, TRIP6, DISP3, B4GALNT1, PUS10, SYBU, TALDO1, ZNF850, IFITM2, PIP5KL1, AMPD3, RAB37, STMN3, ODAM, DUOXA2, CAT, JMJD1C, RFFL, FAM149A, NCF1, ASPH, PIR, GLT8D2, CTDSPL, FGFR2, NFAM1, COL26A1, TIRAP, DSEL, CPSF4L, ANPEP, SLC27A2, NR1I2, ASAP2, LFNG, P2RX6, PLA2G4C, SQOR, GUCY1A2, OTULINL, AFAP1L1, SNAI3, GFOD1, ARHGAP40, FBLN7, ZNF93, ARR3, MMP7, GPNMB, CEACAM20, SLC25A12, SLFN12, ZNF423, FBXL16, GAS2, ENTPD5, MEGF11, SLC10A5, SLC5A5, TMEM151A, PDZRN3, KBTBD3, UGT1A3, TBC1D19, PRRT4, EPOR, CST4, CDH24, GPR160, BHMT2, PXT1, SNAI1, MMP2, SPINK1, LHFPL6, NOTUM, ALG14, LPP, RDH12, ALX4, PODNL1, PALMD, HOXC9, DGCR6, ZNF385D, ACE, SHANK1, WNK4, CASS4, VASH2, OIT3, NHS, PEG10, TRPM8, VGF, LINGO1, SLC22A7, KCNC4, C18orf63, TRIM10, IL1R2, SLFN5, CRIP3, HP, SLC16A7, ANKRD34C, SOX18, CPA2, ADAP2, GRAMD2A, PFKP, GJB5, MYORG, LNP1, DNAJB5, EDN1, LYPD6, LIN28B, SBF2, RNF39, DLGAP3, ANKRD24, HKDC1, MBOAT2, FLRT2, MYLK4, RALGAPA1, MN1, H4C15, ZFYVE9, HPR, MT1E, FCRLA, PLCB4, SCGN, ANKRD29, CFB, NCOA7, ZNF117, KDM5D, ZP3, MYBPC1, MDK, CDH3, SERPINC1, DKK4, FXN, IL31RA, OAS1, SNCA, NPNT, VWA5A, RYR1, CHRD, ITIH3, CDK14, SLC6A9, MAB21L4, ERBB3, APOD, CREB3L3, MAFA, PPFIA3, PNLDC1, GBX1, TMC4, FILIP1L, POU3F1, ELOVL4, IGFBP1, NT5M, ABCB4, HPS5, DRD2, NHLH1, MICB, PTCH1, MAP7, DNAJA4, CRYZL2P-SEC16B, CPEB3, IPCEF1, NALF2, FADS2, SIGLEC10, SEC14L6, CCDC194, IL18R1, P2RY6, TGM2, MFNG, KCNH7, H2AC6, TMEM158, ITGA10, ITGA2, ZCCHC12, FBN2, CTRB1, EPPK1, SMPD3, RET, NMI, SEC24D, SLCO4A1, ZNF385B, KNCN, SP8, GPR50, SPOCD1, PPP1R3B, ZNF467, MTHFD2L, ACOX2, SLC9B2, SLC8A2, UGT2B4, TMEM106A, NWD2, CIDEC, NCALD, EMX1, GABARAPL1, OLFML2B, ADCY1, SLC9A1, SOAT2, PDZD4, STARD5, NPPC, SVIP, IFIT3, APBB3, KISS1R, CCDC3, C1QL3, BEX1, NPTX1, CELF3, GIPC2, RHBDL3, PKD1L2, MAGED4, FMO5, FITM1, CATSPERD, P2RX1, FUT6, HCN2, CCDC68, BTN3A2, SCN4B, APOC2, CAP2, CALCB, SCRT1, CST7, CYP8B1, OLFML2A, MET, PRR5L, RCAN2, MAD2L1, RTN4R, MEP1A, HIC1, LRP12, PREX1, IRAK2, INSIG2, DDC, ADCY5, RTL9

Column: supp_gr.275831.121_Supplemental_Table_S9.xlsx-643_overlapped_genes-genename
Caption: Supplemental Material
Genes (491): SLC5A5, IGFBP2, ART4, FBN2, GPER1, PLCD1, TSEN15, EFHD1, MDFI, MAFB, CATSPERD, DOC2B, RNF39, E2F7, CSTA, GPD1, TCIM, IL15RA, CST4, FHL2, DRAXIN, PKIG, ARHGAP30, MUC16, ATP2B2, PPP1R3B, ALDH1A3, CAPN9, DUOXA2, RPP40, PPM1L, HFE, HDGFL3, RALGPS2, SH3RF2, GNAL, NTN3, HCAR2, KCNC4, LAMA1, SCGN, POU3F1, CLMB, PLCL2, SRPX2, KCTD20, PLAC8, SBK1, STARD5, GBP1, SOAT2, GSTA1, RAB9B, TRIM31, CLCN5, ENHO, PSD, ZNF425, ZACN, GPR153, SERPINB5, DLX1, PODNL1, ANGPTL1, MEP1A, TMEM62, EPPK1, SLC24A4, VWA5A, ACHE, SLC6A19, IFT27, SERPIND1, CTSS, TMT1B, CCR10, LIN28B, PTCH1, CPLX2, IGFBP1, TMEM220, TRIM63, SLFN12, CDH3, TMEM151A, ETV7, CETP, PLPPR1, ASF1B, ELOVL3, ZNF385D, MCTP2, MFNG, NALF2, ZC3H12D, PLA2G12B, NHS, DUSP15, MTNAP1, GDA, MLKL, ANKS4B, ADAM23, PRODH2, FGFR2, S1PR2, RFLNB, MTHFD2L, DLX4, MAGEB6, SYTL4, ACOX2, CABYR, CKB, FCRLA, DPYSL2, IL1R2, FOXF2, LNP1, FGA, MSI1, NAP1L2, WNT9A, PALD1, RTL5, ITGA2B, KLLN, KCNK10, LGALS2, APOM, GCKR, SBF2, PAPSS2, BHMT, PDE2A, WFIKKN1, VASH2, PID1, BMP7, GPR161, DSCAML1, CDC42EP3, MTMR11, FHIP1A, ADH4, SLC2A2, CREB5, CRTAC1, ACSM2B, FZD9, FIGN, MDFIC, IFIT3, PPARG, RBM24, SKIDA1, CCDC3, CIBAR2, CST5, JAG2, PLXNA2, EVA1C, OSCP1, TSPAN11, MAD2L1, SLC39A14, APOA4, MUC13, TRIM15, PPFIA3, CD36, FABP2, TAT, MGST1, SFRP4, WHRN, TMEM200B, BICD1, TMEM52, EDN1, RAB37, LIPG, SNED1, TUBA4A, ELOVL6, NPPC, INHBC, DKK4, HSD17B11, PLPPR3, OAS1, CCNE2, IL33, ATP8B1, SLC25A12, NR5A2, FXN, LPP, HCN4, ASB4, TTC39A, DSEL, DNAJB5, CNTN1, TMEM158, SBK3, SORL1, MYCN, KIF5A, PLA2G4C, ADCY1, DRC7, PKLR, IL1R1, GJB5, MMP2, GPR50, CCDC68, SLC9B2, HAVCR1, MATN3, SMOC1, B4GALNT3, ADGRD1, SCN4B, TINCR, P2RY6, MOGAT1, CCN2, LOXL1, HCN2, IRAK2, SULF2, IL17D, ADAMTS6, BMP8A, ODAM, CYP3A43, BTN3A3, CRISPLD2, EEIG2, ROBO4, CYP26A1, SYT17, DGKG, FSTL5, KLF12, AGR2, CDCA7L, NMI, GABBR1, APOF, NLRP1, MAF, DGCR6, PROM2, PGF, DDC, GAS2, SLC39A5, CYP7B1, ZNF467, CD109, STXBP1, NTN1, PLXDC1, SPARC, TNFSF10, TTPA, OPRD1, DNAH10, KIF12, ABCB1, PLEKHB1, TMEM38A, APBB3, NCOA7, A2M, FAM89A, KREMEN2, PLCH2, BEGAIN, TSPAN18, SEPTIN4, SLCO2B1, EPS8L3, PAPPA, CYP4F2, SLC9A3, LPAR6, HMCN2, FIGNL2, RAB42, MT2A, CHRNA5, PDE11A, CDH10, ARFGEF3, TBX15, IFITM2, AHNAK2, COLGALT2, IL18R1, MYADM, IL21R, ARHGAP22, AKR1D1, PLA2G2A, MT1E, CARD6, CNN1, CCDC60, CAP2, CLYBL, MAFA, LAMB3, BEX4, LGALS3, TRIM10, BHLHE41, EMX1, MAPK11, B4GALNT1, CLCA2, PRICKLE2, B3GAT1, ADAMTSL2, EPHX2, TRIM55, SCN3B, TGM2, CAV2, MT1X, TNFRSF13C, SPNS3, ABCB4, SNAI3, CDHR2, INKA1, TCP11L2, SLC4A11, CRIP3, GAS7, SVIP, GAST, AKT3, PAIP2B, MET, FCER1G, PIM1, HMX3, SLC10A5, MAEL, BIN1, ANP32E, EFCAB12, GLIPR2, SESN3, FAM241A, UGT2B4, TRIM29, SPTLC3, GLIS2, GPR137B, TMTC1, POU2AF3, ALDH1L1, ZNF423, FMO5, SERPING1, PROCA1, NRP2, SRD5A1, THAP10, FREM1, PCSK9, CCR6, DNAAF3, MSRB3, SNAI1, VGF, SP6, DPYSL4, ZDHHC22, ADAMTS7, PROM1, BACE1, SQOR, PLEKHA2, RYR1, S1PR3, BHMT2, ISM1, HHAT, TBL1X, APOBR, PRR5L, C9orf152, EMILIN3, CALML6, GM2A, OXCT1, NRARP, HKDC1, BMP2, TESC, RIMS4, ANPEP, SERPINC1, CREB3L3, TTR, BCAT1, CYSRT1, NXPH4, TNFAIP3, FAM20A, TENT5B, HCAR1, ANKUB1, GH2, KCNJ4, OTULINL, CELF3, PIWIL2, SLC38A11, LRATD2, ERBB3, TLCD1, MTTP, SPINK1, SLC5A11, TNS4, KCNE3, PLSCR4, PDGFRB, MEIS3, RAB36, STAMBPL1, SCARA3, PIP5K1B, FGG, EPOP, GRIN3B, ATP9A, FYB2, VPS37D, NAALAD2, ARHGEF28, RNASE7, ADRB2, SGK1, SRGAP3, ANO4, HS3ST6, SLC6A4, FLRT2, NCMAP, TTLL7, MMP14, GPRC5A, B3GNT3, BEX1, PCLO, ITLN2, EMP2, ACSM5, CHD5, CES1, AFAP1L1, WNK4, PALMD, CCNE1, C1QL3, IFITM3, FGB, PLAUR, MFAP3L, TJP2, MPC2, SKP2, ANKRD24, BATF, DIPK1C, EOMES, SLC17A1, GPC4, CPVL, KCNH4, TMEM205, PMAIP1, WNT3

Column: supp_gr.275831.121_Supplemental_Table_S9.xlsx-1211_TP53LC04_dependent_genes-genename
Caption: Supplemental Material
Genes (774): CCM2L, NPW, TMEM201, TLL2, PIK3R3, UPK2, LRRC73, HAP1, ANKRD29, F7, CABP1, PYGO1, C1QL4, KCNK12, SLC17A3, IL20RB, HSD17B4, FGF13, RARG, CFB, APOC2, DLGAP3, FZD8, C1GALT1C1, DEFA4, C1orf105, ERVMER34-1, KPNA7, PRRT4, NANOS1, HS3ST5, PAK3, SLC10A7, MLNR, ZNF582, NKAIN1, LRIT3, SLFN5, LEFTY2, EPHB2, ADAP2, ZG16B, ASPNAT, JMJD1C, PINLYP, DRD2, NLRC5, KDM5D, CYP8B1, PXT1, MYH2, SLC11A2, MDK, ISM2, NTHL1, NWD2, ADAM8, FAM3C, LRRC3, SERPINE3, PDE4D, LYVE1, ZNF684, SMIM45, MYBPC1, CD164L2, SIM1, ATP4A, GRAMD2B, CFAP46, HLA-DRB1, MAGED4, FRY, EXPH5, BTN3A2, FUT6, ERFE, C5AR2, RAB6B, IGF2, MTSS1, ERV3-1, SEMA3A, LIPH, ZSCAN10, MGST2, RAD54L, C11orf71, HYPK, B3GNT4, EPHB6, MSLN, ZNF385B, PDE10A, ANKRD16, CCL15, CCDC92, TVP23C-CDRT4, MPZL2, ITGA10, KBTBD3, GFAP, H4C15, KDM4C, KBTBD13, C4BPA, PDZRN3, ASGR1, DCLK2, RGS2, ANXA2, FOXD2, FSTL1, TLE2, PAX6, RGS10, LHFPL6, NGEF, VMO1, EDDM13, SLC35D2, AP3B2, LTBP1, LDLRAD3, CD33, RNASEL, STMN3, SMTNL2, RET, KLHL4, HCK, TRIP6, HAPLN3, RNASE4, IGFL4, ARR3, VSNL1, KIRREL1, CRYBG1, LRTM2, P2RY8, CACNA1G, HOXC9, DCHS1, ROPN1L, ASAP2, IFIT2, SLC22A7, PI16, PIP5KL1, CIB2, VSTM2L, RPS6KA3, NDRG4, KIF6, SBK2, P2RX1, MICB, GIPC2, PDZD4, APOD, PRIMA1, ZNF785, SCGB1D2, ADAM11, IGF1, ZNF233, FAM78B, MEGF11, PCYOX1L, ARID3C, MYBL1, DYNC1I1, DCBLD2, ABHD15, SDK2, ALPG, SVEP1, PET117, CCDC30, ACTA1, ZNF93, ITGAD, LRRC66, TACR2, ZFYVE9, TPSG1, LYPLAL1, MBL2, OR2B6, CPEB3, TMEFF1, SMLR1, TMEM139, LGI1, RRH, TECTA, PGLYRP2, GUCY1A2, SEC24D, WNT9B, DNAJC12, SLIT2, WIPI1, PPP1R2, SORBS2, SLC6A17, ARTN, ALX4, ALDH8A1, NPNT, KCTD12, TSPAN32, EML6, FNDC5, PARP6, FGF18, MIXL1, OVCH2, PLS1, MMP7, SYBU, HEY1, MYL5, DMGDH, ARHGAP31, SLC27A2, SMIM32, CRYZL2P-SEC16B, LRP12, KCNA7, PANX2, GUCA1B, TPD52, HAND1, ASPDH, SLC6A9, HPCAL4, RCAN2, TIRAP, WWTR1, NR1H4, ANKRD13B, SAMD9L, MFGE8, DPP4, MAGEH1, B4GALNT2, KLHL35, SHANK1, CCL16, SNCA, PREX1, EPOR, CNGA3, C1orf116, NHLH1, ERP27, RASSF6, WFDC2, GPRC5D, KCNH7, SETDB2, TMEM167B, RPL24, CASP1, TPD52L1, TOGARAM2, GPR143, UCHL1, GBP2, IL6R, SPTBN5, XPNPEP2, NME1-NME2, ZBED8, MBNL1, SYNM, ANOS1, FHIT, POU6F2, SELENOP, IMPG1, MUC3A, CRABP2, CHRM4, TMPRSS3, CD247, BMP6, INSM1, MASP1, HPR, INSYN1, ADAMTS17, HECW1, ZNF883, PHF21B, PSME1, TUB, FRRS1, USP13, ANKRD34C, CDKL4, C2, LAIR2, CA3, OR2F1, ACE, OLFM2, SLC26A9, MAPK8IP2, NLGN2, NOTUM, MAOA, ZNF418, HIC1, ZNF287, MBOAT2, PIGB, PHKA2, SERPINA11, MLLT11, CALCB, MYORG, CCDC74B, LSMEM2, INPP4B, FAXC, CEMIP, UPK3A, TMEM254, OLFML2A, RFFL, PTGDR2, COL26A1, CFAP96, IL17B, CASS4, MRGPRX4, ADCY5, PUS10, PITX3, TRAF1, CLIC5, PAX9, SERPINA12, ELOVL4, RND3, FADS2, GDAP1L1, GBX1, COL4A1, FILIP1L, PDIA2, FBXL16, PRRX1, KNCN, LIME1, SSUH2, BNIP1, GLT8D2, PI3, PTPRN2, IPCEF1, EFR3B, UNC5A, PACRG, LYPD6, TRAPPC5, NT5M, ZNF117, SOX18, WNT5B, SLC8A2, SMPDL3A, ACE2, KRT39, G6PD, FITM1, NPIPB6, SPN, ARHGEF9, COL6A6, ACP6, SLC38A6, GFOD1, HOXA6, ALKAL2, LY96, ZNF850, HOXA4, SLC16A7, MGAT5B, FGL1, SCN11A, CYP2C18, CWH43, RBBP8NL, H2AC11, RGS3, XKR6, APOL1, C1QL1, SLC12A8, SMPD3, CDCA3, PANO1, TMC4, COL6A1, CLDN6, TRPM8, INSM2, MAML2, C8B, LAMB4, MNX1, SPOCD1, SELENON, PLCB4, C4BPB, FAM167A, SLC16A6, HP, MUC20, CYP46A1, SRSF12, NR2E1, GFPT2, RPP25, CHST8, DKK3, GRIK5, RNF224, LGALS8, P2RX6, THSD4, MYLK4, DISP2, PIR, UGT1A3, LYSMD2, MMP28, SIGIRR, ENTPD5, SEPTIN3, LGALS9, EBF4, ASPH, MYADML2, ZCRB1, TM4SF5, CST2, CTDSPL, SCD5, CCDC159, SLC67A1, REM2, APLN, PTGIS, ALKAL1, DACH2, MTLN, TMEM178A, TMEM135, FSTL3, DTX1, NR1I2, CDK3, CDH8, KLRK1, CACNA2D2, CMA1, CDH24, CHRD, BTNL9, CPA2, GPX3, KCNMB4, HSD17B14, TKFC, NTNG2, MMAA, GATA3, EFCC1, S100A16, SCGB3A1, GALNT3, ATP8A2, PKD1L2, EML4, ASMTL, ASPRV1, GPR179, PHKB, LCN2, CAT, AKAP17A, STARD13, FZD1, TSPAN7, ENPP7, POMC, PPP2R2B, AZIN2, ITIH3, PFN2, KCND2, HSPE1-MOB4, CLEC18C, ACVR1C, CRIP1, AMOT, ZDHHC11B, FAM110A, HSD11B2, RTN4R, PEG10, G6PC1, ZNF257, GPR160, WNT3A, PSAPL1, CCDC194, HMGCS2, SCRT1, PAX7, HMGN5, SLC26A8, SLC17A5, SULT1B1, GRM8, FOXD1, ZP3, NLRP5, PKNOX2, ARSG, RTN4RL1, SLC6A2, OLFML2B, HRH3, GCNT3, SPRED3, IL1RN, HABP2, PLA2G1B, ADRA1D, C18orf63, CDKL2, MDGA1, MXRA5, SYCP3, DACT2, FOXO4, ST3GAL6, DNM1, CFAP184, GRB7, SLC5A9, GSTA2, CORO2A, HSPB7, HOGA1, MATN2, ROBO2, CRISPLD1, TECTB, SULT2B1, PCDHGA1, DLL1, TALDO1, IGSF1, COPG1, RNF150, ELF5, CCDC152, RTL9, RHO, HPS5, ULBP1, NARS2, PPARGC1A, FABP3, SLCO4A1, CBARP, DOK6, CD55, GCNT2, MAB21L3, GALNT13, CTSV, RGS7BP, PALM3, RGS9, DEPP1, SPMIP1, MAB21L4, OIT3, IL31RA, KIF5C, PLAAT3, WDR87, CDH16, ARHGAP40, TBC1D19, DENND4A, PGA5, SFXN3, TCN2, KISS1R, TUSC3, UGT1A1, GBP3, HNMT, SH3RF1, TMEM132B, ACSL6, MAP7, NENF, ALG14, DPEP1, TFF1, KIAA0319, PCDHGB2, TACC1, BTN3A1, ZNF804A, SERPINA10, RALGAPA1, FBN1, CEACAM20, FBLN7, SNCG, LBH, CST7, GATM, ASTN1, EYA1, ZNF536, SFRP5, PLEK, SMIM10L2B, TMEM45B, MYO16, SCN1B, NOS2, TMC5, MAD1L1, GPNMB, SLCO3A1, ZCCHC12, TRIM67, HVCN1, PIK3R5, LFNG, DPYSL5, VEZT, PGBD5, SCUBE2, NPTX1, TLR6, CPSF4L, FGD4, DMPK, MID1IP1, XG, PCNX2, SOX6, CCDC62, RDH12, NMB, CFI, NUGGC, TTC27, TFF3, XYLT1, RHBDL3, UGT2B11, TC2N, NUDT4B, WFDC3, TMEM151B, ENPP1, UNC5D, AMPD3, ITGA2, DIRAS1, KCNB1, CTRB1, ACADL, ACSM2A, CATSPER1, HS3ST4, DISP3, TMEM106A, NCALD, GET1, KRTAP5-1, SNTB1, GPC5, HES6, AGFG2, CNTNAP3B, CSRP2, INSIG2, EGF, TLR2, SCN1A, PFKP, PNLDC1, SIGLEC10, KLHL14, CFAP90, KCNJ14, CCL23, MAP4K1, PC, NCF1, RTP4, SLC34A3, LIPC, GRAMD2A, CFAP221, CAVIN4, ANGPTL8, ACOXL, VNN1, CA2, MYO1A, LRRK2, SLC2A1, CDK14, LECT2, MN1, H2AC6, ROS1, ZNF442, NTNG1, IGSF3, FAM241B, GALR2, OGFRL1, AKAP3, GABARAPL1, KCNA2, VPS54, SLC9A1, CIDEC, FAM149A, SP8, SPP1, MPPED1, VASN, JAML, KLHL29, CSPG5, NTF4, CDYL2, ZNF568, TDRD10, SEC14L6, CD6, STAB1, NFAM1, CCDC71L, GREM1, IFT172, SV2B, CASP4, LINGO1, DNAJA4, GPAT3, KIZ, TTC9, SYT7
